Paper: PMC5514945
Source: Rummagene, which extracts columns of genes from supplementary tables. Genes are given as human symbols even where the study used another organism, and not in the table's order.

Column: oncotarget-08-37740.nxml--Parameter
Caption: for LNM prediction, multivariate analysis was performed using logistic regression and stepwise selection (Table **2**)  Logistic regression analysis and stepwise selection of candidate genesInterceptHOXB2NEFLSLC15A3OBSL1MIR124-2KDM2BPAX6PLECSEPT9HOXD9
Genes (9): SEPTIN9 KDM2B HOXD9 SLC15A3 HOXB2 PLEC NEFL PAX6 OBSL1
